Paper: PMC4838679
Gene lists read by software from the paper's tables and supplementary files (Rummagene). Names were converted to human gene symbols, whatever the organism studied; row order is not kept.

Column: bmjopen-2015-010332.nxml--Gene
Caption: identified as adenocarcinoma but did not have enough tumour (<5%) for identifying Gleason score (**table 2**)  Pathogenic and likely pathogenic germline variants in patients with mCRPCATMATRBRCA2FANCLMSR1MUTYHRB1TSHRWRN
Genes (9): WRN, TSHR, ATM, FANCL, RB1, BRCA2, MSR1, MUTYH, ATR
